Paper: PMC6225327
Gene lists read by software from the paper's tables and supplementary files (Rummagene). Names were converted to human gene symbols, whatever the organism studied; row order is not kept.

Column: molecules-23-02261.nxml--CC
Caption: ITEX-GC/MS analysis in the four essential oils with their percentage composition are summarized in **Table 1**  Volatile compounds detected in essential oilsBasil EOC5C1C6C3C4C2
Genes (5): C2 C3 C4A C5 C6
